Paper: PMC10599805 (part 7 of 18)
Gene lists read by software from the paper's tables and supplementary files (Rummagene). Names were converted to human gene symbols, whatever the organism studied; row order is not kept.

Column: res-133-791-s002.xlsx-Type_I_Myonuclei_Markers-Unnamed_27
Genes (1346): MBNL2, SH3D19, GRAMD2B, NEMF, MT-CO1, AHNAK, SLC6A6, OSBPL9, AHCYL2, ADCY9, TMEM65, KPNA4, SYTL3, LTBP1, MYH11, HSPBAP1, GALNT2, BCL2, CCDC144A, PRKCQ, TCF4, PFKFB2, SLC25A33, PITPNM2, HOOK2, FERMT2, ACADVL, ENDOD1, CMBL, BRAF, NREP, COLQ, TM4SF19, ATP11B, FGD4, TNS1, LAPTM4B, SLMAP, ASB2, RORA, PHF14, IL1RAPL1, SSH2, DTWD2, AIG1, KAT6B, SPPL2A, ITFG1, CPT1B, UTRN, ASB18, OSBPL6, NAALADL2, CDH20, DISC1, STAG3, XPO4, DDX5, FNIP1, UNC5D, ADIPOR2, MYL11, DYNC1I1, ANOS1, DRC8, DST, GPATCH8, WDFY3, FILIP1L, TSNAX, AQP7, SACS, PRELID2, ACSS2, ATP2A1, CD99, PPP2CB, CNST, KLHL41, FBXL4, MT-ATP6, GALNT17, ABCA6, ACOT11, EPB41L4B, MROH7, PRKCE, SEMA6C, TGFB2, ATP6V0A1, PKD1L1, MYOZ2, ABCA1, METAP2, CACNG6, PTP4A3, ZNF521, TBC1D22A, SLC25A21, TLN2, AFF1, USP24, PCDH9, RCAN2, FEZ2, MGA, PPM1H, DENND2C, PXDNL, TTC39B, FBXW7, MAP3K20, BICD1, CSNK1A1, ELAPOR2, SH3BP5, TPT1, GPCPD1, PLIN5, RPL41, CCDC39, GNAS, FOXP2, CLCN5, GSDME, HYAL4, ANKRD28, HSPA9, GCNT1, LRRC8B, PTPRG, RNF169, CCDC171, COX15, ERBB4, CEP170, CSDE1, RRAD, PAM, CMC2, MYRIP, SIK2, FBXO40, KDM5D, TBC1D1, PTPRD, MMP2, EGF, CALD1, MYOM3, MYOM2, HPN, SAMD4A, RPS6KA2, PPP3CB, PPP2R5A, HSPA4, ANKRD12, MAN2A1, MT-ND4, RFX7, SLC39A10, CYSTM1, MSRA, ATOSA, UBE2QL1, FAXDC2, SORT1, TLE4, GARNL3, ATP1B1, CREB5, WWP1, MAOB, ZNF493, RYR3, MYO6, MLF1, ARHGEF12, TFPI, ZNRF1, PGCKA1, SLC35F5, BLTP3A, RIN2, ZNF608, SNTB1, ME2, CROT, RELL1, ACADM, MYL1, EPS15, ABCA9, TGFBR3, YPEL2, ACYP2, UNC13B, CPQ, ACSS3, RALYL, PTP4A1, CFL2, SF3A3, SOS2, B3GNT5, MTSS1, MYL12A, SPTBN1, ERGIC1, LPL, TTLL7, XKR6, PGM5, SVIP, RABEP1, NFE2L3, PAK1, NEO1, FAM168A, FRAS1, SPDYE2, CA3, MSR1, PDE4D, TRPM7, KIZ, GNAQ, PTPRK, SMPX, VPS13C, LAD1, WIPF3, PATJ, NRIP1, GABPB2, UST, NUDT4, CYTH3, SPIDR, KMT2C, BCL6, CLSTN2, TEAD1, RCL1, RNF122, GTF2IRD2, DOP1B, XIRP2, ITGAV, MRE11, ZHX2, SLC38A2, CGGBP1, MYH7B, CASTOR2, MT-ND3, HADHB, PRR16, DOCK3, HK2, SRL, DUSP16, KLHL31, MAPT, MAPRE2, ARHGAP42, HADH, RIF1, SYNCRIP, KLF9, ATP2B1, IDI2, HIVEP2, APBB2, DOCK10, IRF2, HSF2, CCR3, ROR1, FHL3, GATAD2B, IL31RA, LMBR1, ABHD3, STIM1, TJP1, ANKUB1, INPP4B, MYH10, BACH2, CTDSPL, PPP2R3A, GBF1, MYH7, TNNC2, CAMKMT, CAPN3, KCNS3, SCGB2B2, HSPB7, SYNE2, CECR2, KCNQ5, GNPTAB, NQO2, NCOA1, ARIH1, MITF, SGCG, RUNX1T1, SLC49A4, HCN1, ST6GAL1, VIPR2, G3BP2, KIF21A, NPHP1, FLRT2, SLC7A2, WBP4, SH3RF3, VEZT, PRSS48, FBXO32, NKAIN3, TP63, LYPLAL1, PRKAA2, TOP1, KAZN, PPP4R2, GCNT2, AOPEP, MYOT, ANXA2, PRKD1, POLR2J3, RASAL2, OSBPL10, GAS2, CMSS1, NDUFAF6, CKM, CERS6, GARRE1, PPP3CC, VWC2L, SEMA3C, USP13, ESR1, PRRX1, LMNA, SP100, MT-ND1, PRICKLE1, FOXO3, HFM1, RNLS, SPON1, GPI, AGL, ZFX, RGS3, ZBTB46, MAGI2, DNAJA4, TPM3, RNF34, ZFHX3, DISP1, PTPN4, SPATS2L, HSDL2, PDLIM3, PIK3R3, RPL13, POLB, PNPLA7, NRDC, HMGCS2, ABLIM1, SLIT2, NRG4, EDA, TCAP, NCK1, NRF1, AP1S2, RBFOX1, RNF19A, PID1, FHL2, SLIT3, SIRAL2, PRKCH, CDR2, SLC22A5, CLNS1A, FBXL20, SLC25A12, ADCY2, ARHGAP44, OGDH, KANTR, TMLHE, PSME4, ARHGAP10, NRG2, YWHAQ, ATXN7L1, RPL31, DHRSX, ESRRB, TERF2IP, ATCAY, BICC1, ATP1B3, LRRC23, DNAJB4, HSPA2, SMAD9, CNBP, NSF, HOGA1, BEST3, GBE1, SPOCK1, CPEB3, KLF12, NRAP, PRKAG3, OARD1, TNNI1, MAMDC2, PLAAT3, JUP, MIA2, TMEM131, FAM110B, SCN1A, LRMDA, INPP5B, UGGT2, MYL2, LMCD1, ARHGAP18, CHP1, SLC44A1, FXR1, CSRP3, SH3PXD2A, PHYHIPL, SMTNL2, SLC40A1, NDUFC1, RBFOX2, MYH2, ME1, LARP1B, LARGE1, AMY2B, E2F3, RIMKLB, ATP2B4, COL23A1, TPRG1, AKIRIN1, DAPK2, QKI, PLCL1, MYLK2, SESN1, MYL6B, KY, RAD23B, PRKAR1B, CSPP1, GBX1, ATAD2, SLCO5A1, PPP6C, STK40, LRRC38, NDFIP2, UBE2G1, PARM1, ZNF438, SNED1, ZNF423, ENTREP1, PEAK1, FHIP1A, CFAP61, CHRNG, LGI1, TLE1, HADHA, LPP, FRY, PSTPIP2, FNIP2, CUTC, ABCC1, OPTN, PICALM, MGST3, RBMS3, PCMTD1, KCMF1, NCOA3, UBE2D1, COL4A4, SPEN, MBP, SLC12A2, MSRB3, USP6, MAP4, SORCS1, GREB1L, ANKRD2, SPAG9, SLC27A1, CAMTA1, FOXN3, FBP2, ATP8B1, GAPDH, CERS4, FBXL17, MTFR1, FCHSD2, BRINP1, PRDX6, PRUNE2, NFIC, CPVL, CORO6, PPP1R3B, SPOP, PARD3, HERC1, SLC38A4, SFXN5, SLC38A1, NCAM1, TNPO1, DGKB, MAP4K4, RGN, SUCLA2, TMED4, DOK5, DIP2A, TFB2M, SCN9A, SYT2, LMOD1, PALLD, RECK, ROCK2, PDE1A, AHI1, MT-ND5, RAF1, USP53, CD38, SPG11, CASQ1, MAFB, RTN3, SLN, CLTC, LRRC8D, CCDC60, C11orf58, LRRN1, COBL, LRRFIP2, C2CD5, SLC1A4, ROCK1, TIAM2, NIN, TTC7B, PANK1, HSPB1, IQGAP1, GHR, SLC8A3, SUMF1, PREP, CUL3, INSL6, TXNIP, CADM1, BCO2, DLG5, ATP5IF1, CEMIP, PTPRM, MYBPC1, ABCC5, MACO1, HDAC4, HBP1, DYNC2I1, RFX3, ZNF106, VCL, AZIN1, COL4A3, MSS51, RB1CC1, SMG1, ATP6V1F, TANGO2, DLG2, AKAP9, ITIH4, HNRNPC, AMD1, SEC24A, GLUL, PPP3CA, SUPT3H, RCSD1, SLC4A7, TRA2B, SORBS1, UBE2R2, LMTK2, UGP2, DMGDH, NINJ2, CACNA2D3, OSBP, PDE7B, MAML3, SFMBT2, GGT7, SNAI3, DND1, ARHGAP24, TRIM7, AGBL1, MACROD2, KCP, HDAC9, EGLN1, OLA1, C12orf75, NFAT5, DAAM2, ZMYM5, PCSK6, PFKFB3, TNKS2, PDZRN3, VAPA, DLGAP4, COL4A5, KCNQ4, AHCYL1, ARSB, MBNL1, LRRC2, PCNT, JAZF1, ANO5, IKZF2, SOX6, MACF1, TNNC1, LIN52, TPM1, PCYT1A, KDM6A, SPATS2, POLR2A, ANKS1B, PDK4, DTNA, MCC, NEB, NTN4, PLPP3, YBX3, ATP1B4, SESN3, FOXO1, ITPR2, PADI2, TRIM55, PPM1A, NEDD4, B4GALNT3, AP4S1, DTNB, ALPK2, KALRN, NEDD4L, CNKSR2, LPCAT3, JPH1, IL6R, ATP1A2, ZNF704, LMOD2, MEGF10, PFN2, MYOM1, SNTA1, FHIT, HECTD1, ABCB4, MYO5A, RIC1, PPP1R3C, GULP1, CRTC3, EYS, TYW1, SLC20A2, COX6A2, TNRC6B, UTY, PIK3R1, SMURF1, OXNAD1, ST3GAL1, CEP112, MYH6, NPAS3, NDUFA10, ECPAS, FSD1L, RRAS2, MICU1, JAK2, ESR2, HECTD2, FAM151A, ST3GAL6, JAK1, FAR2, SAR1B, HHATL, KCND3, ENOSF1, AKT3, RNF146, ATP9A, TMTC1, RNF144B, MED12L, TBC1D4, ACSS1, ANGPT1, OSBPL11, USP47, PEBP4, VPS54, N4BP2L2, MYF6, F5, MT-CO3, DIAPH1, PHF3, TRPM3, DAG1, TOGARAM2, USP15, CAPN8, KLHL24, NFIB, NEXN, TSPAN3, COL24A1, RCOR3, MAN1A2, EXOSC7, ASAH1, KCNK2, ARID1A, USP25, PPM1D, SLC24A3, UNC13C, RAB21, DNAAF9, ROBO1, EPHB1, PFKFB1, NNT, AUH, GPD2, DCAF8, RCOR1, FGF13, YIPF4, TAF4B, YAF2, ZCCHC2, ACTN3, ACSL3, FSD2, PPP1R9A, KAT6A, BDH1, NEK10, DIO2, EMC10, RSU1, ZBED5, ZER1, IGFBP5, CHRNB1, PFKM, TECRL, OTUD7B, SMAD3, NR4A1, CIMIP2B, USP9Y, CCNI, BIN1, P2RY14, TRIM13, DSE, KPNA6, ZMYM2, OBSCN, PLEKHA7, PRKCA, DOCK9, RHOBTB1, GSK3B, TJP2, CACNB2, MNAT1, SEMA6D, TOB2, CAB39, PER3, EIF4G3, SH3RF2, HIBCH, LARP4, POLA1, FTCDNL1, CTNNA1, EIF2AK3, P4HA1, TMEM233, ENAH, TNIK, WWOX, NR2C1, FKBP5, MORF4L2, SLC22A3, ACSL1, MYO9A, PIK3CB, CCDC141, PLCD4, GAB1, PDE11A, ATP8A1, ADAMTS19, GOLGA4, IGFN1, NYAP2, CASQ2, CAND2, IL15, SLC7A6, RAB10, TRIO, LDAF1, PDE5A, ZEB2, MTAP, THRB, L3MBTL4, ATP2B2, FHOD3, ABCC4, NOS1, BTBD7, SLC16A7, ESYT2, MPDZ, MYLK4, TNNI3K, TMEM266, DIAPH2, PTPN14, ARPP21, LDB3, ZDHHC2, PPP1R14C, SANBR, OSBPL8, CACNA2D1, SLC36A2, HSPB8, CD36, MED13, PHTF2, RUNX1, GLIS3, DNAJA1, HOMER1, ADARB1, LRRC7, LDLRAD4, IGF1R, MLYCD, CHST9, RIPOR2, ITIH6, CATSPERE, HERC2, MYOZ1, TENT5A, GLG1, MLIP, FCHO2, SASH1, PRKAG2, LPCAT2, RASSF3, RC3H1, RPS6KA5, PLCB1, TPD52L1, SLC4A4, PDGFC, KDM7A, GRB10, RTN4RL1, RFTN1, DCAF6, ASB14, PREX1, SLC44A5, MIPOL1, TMEM131L, RANBP2, DDR2, FBXO3, PIK3IP1, CRIM1, SKIL, ZNF248, HIPK2, ACAT1, HOMER2, LAMC1, ASB15, RERG, OXCT1, TMEM164, PHF21A, TAPT1, MAOA, ZNF407, ARFGEF2, SRPK2, ARHGAP26, BDNF, RBMS1, CCAR1, EIF3A, ABRAXAS1, LRRC37A3, PLS3, TSC22D2, CCDC192, BBOX1, ZCCHC8, ANK2, MT-CO2, ICA1L, KPNA3, AUTS2, NPLOC4, CALM1, AKAP1, MYLK3, IKBKB, TFRC, EPB41L5, G0S2, PLN, MEI4, ENO3, MAU2, CLCN1, PDE3A, PHKG1, GADL1, WNT9A, ERBIN, RTN4, CCPG1, AMOTL1, DPF3, MGLL, PPP2CA, UBE2Q2, NPNT, DDX60L, LIX1L, SPAG16, GRIA4, NUP98, PTPN11, TMEM178B, LIMA1, ZDHHC17, NIBAN1, KIF1B, UBE2D2, METTL25, FGGY, CAMSAP2, GAB2, BCAT2, SLTM, CYP4X1, DAB2IP, KCNB1, VPS8, EEFSEC, ABRA, ZFPM2, MT-ND2, NCALD, ANGPTL4, KBTBD12, MYO19, SDK1, NT5C2, UBE2K, RAPH1, RNF13, RASSF8, TSPAN7, PDLIM5, ZSWIM6, ASPA, NRP1, TAS1R1, AMPD3, FAM120B, SYNE1, TEAD4, TMEM38B, BNC2, CUX1, YWHAZ, AKAP13, PCSK5, MAST4, CYRIB, KIAA1671, NT5C3A, CRY1, FUBP1, TNNI2, MAP2K5, KPNA1, SNRK, TESK2, DIPK1A, ADAMTS9, STEAP1B, LBP, TMEM108, ZNF462, LGR5, YAP1, EFCAB13, SRSF10, ABCA10, TBC1D8, MEF2C, KREMEN1, MYPN, LIMCH1, COL21A1, ZDHHC14, KCNN2, EXOC4, NBEA, TBC1D23, MPPED2, STK33, LRP1B, USO1, UBAP2, UBE3C, AAK1, SLC16A10, TACR1, NCKAP5, VGLL2, SLC1A3, MB, UBE2H, SEC16B, CDK8, CTTN, RPLP1, HDAC5, KIAA1217, SYNPO2L, GK, PPP1R1C, ART3, SETD5, FMNL2, LAMA2, NCEH1, SQSTM1, ZNF451, GRB14, COL28A1, KMT2E, WBP1L, PPM1B, FNDC3B, ARHGAP6, METTL21C, PLAAT1, ACVR1, GPBP1L1, ETFDH, IL3RA, RGMA, NXN, UCP3, PLPP1, PCM1, CEP128, ASB5, ARHGAP28, NEK7, KANSL1, EXOG, ACTN2, PPM1K, NDRG2, SEC61A1, DPYD, GOLGA8B, UACA, TSC22D1, MTDH, EXOC6, ARHGAP17, ABHD2, FABP3, CRYAB, EYA4, FANCC, ZNF385B, TMT1A, MAP4K3, ANKRD17, MAP3K13, ZNF680, TRIM72, KCTD8, TSPAN8, GPD1L, CDH13, ARHGEF6, TET1, HS3ST5, ZBTB16, PRH1, ELL2, PACS1, RPS6KA3, ANK3, CYP2J2, AFDN, ESRRG, TNNT2, PROX1, FYCO1, MUSK, OSBPL3, PHKA1, NCOR2, PTPRQ, MCU, RASA4, ATXN1, HDDC2, FAM13C, DDAH1, CADM2, MS4A8, RASA4B, ACSF2, TRDN, SETBP1, NPSR1, TTC28, EOGT, TMEM135, TBX15, HNRNPU, CAP2, SYNJ2, CDIN1, FAM13A, SYNPO2, ATXN2, BTG2, ABLIM2, USP28, RICTOR, HIPK3, TXLNB, CERT1, CAMK2D, TCF7L1, PTGES3, SLC35F1, ANKRD23, SLC3A1, AURKA, SEPTIN9, INTS6, BZW2, CEP85L, DNAH3, TMEM245, JARID2, IL12RB2, PYGM, OPHN1, IFRD1, PER1, AASS, FSIP1, FOXP1, PRSS23, NKAIN2, HIVEP3, DGKD, PPM1L, GALNT15, NFATC2, UBE3A, NMRK2, ATP2A2, DOCK4, NR6A1, ENPEP, ATF1, TMEM38A, USP54, NR3C2, GSE1, OSBPL1A, CRYBG3, CDK14, PPARA, RNF115, PALM2AKAP2, EEF2K, TM9SF3, PDE7A, PSMD1, ELF1, HECW1, DEPTOR, ALPK3, HS6ST3, PGM1, SOCS7, MANBA, HLCS, PLCL2, NAA50, ACTA1, PPDPFL, UBQLN1, PDLIM1, PKD2, TENM3, NDUFS1, ZBTB20, RNF150, RAMP1, CPED1, GTF2IRD1, MAP2K6, RETREG1, CRYM, FBXO11, DMPK, WWC2, AGO4, PDE4B, SPIRE1, MT-CYB, TTLL11, ARL17B, RBM20, ZMYND8, THSD4, PPP1R2, PPP1R12B, ZNF556, BCKDHB, QTMAN, RALGAPA2, PPP1R27, NT5DC1, BTBD9, SNX6, TEF, PALMD, TRPV3, SLC29A2, RALY, ZNF544, PHC2, ARID4A, RYR1, LRRFIP1, SLC22A23, MCF2L2, SCARB2, UBR4, LNPK, EYA1

Column: res-133-791-s002.xlsx-Type_II_Myonuclei_Markers-Integrated
Genes (1015): CLIC5, GRIK2, MT1X, CRYAB, NEXN, SYPL2, MYBPC2, CSDE1, TRIM55, PDE5A, LMOD2, RNF150, SCAI, USP25, ABCC5, MPHOSPH8, ABRA, RBMS3, OVOL2, DIAPH2, HDAC4, B2M, TBC1D23, TBC1D4, LGR5, CA3, TMEM131, PRKAG2, FRY, CLMN, RPS27, PXDNL, CAPN7, NEDD4, CCDC192, RPL32, ACSS3, MEI4, ZEB1, ZDHHC14, VPS13C, STRIP2, KCTD8, PACRG, DDIT4L, NME9, LRRC3B, KIAA0408, SEMA6C, ZNF385B, PHKG1, YPEL3, RAB40B, RNF115, MYBPC1, CERS6, GLUL, HYAL4, BICC1, VSIG10, HDAC9, ATP1B1, CEBPD, EGF, LIMA1, EZH1, GBE1, RPS23, ITGB3BP, MRPS9, AK2, PLN, MSS51, MAGI1, MYH2, RNF157, CDK14, EIF4EBP2, MYF6, WWTR1, GPD2, MYLK2, AKT3, FOXO3, NNT, DAAM2, JPH1, FHOD3, CADM2, SEC31B, PDLIM3, USP6, GREB1L, AUH, CDC42EP3, SEPTIN11, RYR3, OMD, MBNL2, FGD4, ATP2A2, FBXO40, PPP1R12B, SLC25A33, ZDHHC21, GFM1, GPI, LDLRAD4, MTFR1, PNPLA7, ARHGAP26, CEP170, MACROD2, ESRRG, FBXL17, SLC22A31, NUBPL, COQ8A, ZNRF2, CREB5, LMOD1, ERBB4, PCGF5, PAM, NPR3, FHIT, HIPK2, MT-ND3, RPL41, GGT7, ASB18, CD36, WWOX, NAALADL2, NCOR2, EIF4EBP1, MYL11, NMNAT1, ARHGAP42, SAMD4A, MYH1, TMEM135, WDR19, RPL23, GAS2, ZMYND8, INPP5B, RPL9, PDE7A, SYNJ2, NBN, ACOT11, AMPD3, WDPCP, HSF2, GPCPD1, CPEB3, FOXO1, KANTR, SLC19A2, ENO3, PDZRN3, EYS, STS, SLC38A4, LPL, ADAMTS17, ADCY9, DNAAF9, PPP1R27, SLC8A3, PALLD, RPL10, MYOM3, CAVIN4, ATP6V1F, MAP4K3, MYH9, RASGRP3, PPP3R1, SELENOP, AHI1, RPS2, RPS3A, LRTM1, TFDP2, LDHA, SLC16A9, STEAP1B, BKGD, FBXL4, MAP2K6, ABHD2, MAST4, PKM, UBE2R2, GMPR, TRPM3, OARD1, NFE2L1, G3BP2, SRRM2, EXT1, EFCAB13, CPVL, GFOD1, PKIA, PMS1, EHBP1L1, SUGCT, THSD4, HOMER1, TTN, TNNI2, THRB, MTMR14, RANBP9, PNISR, HOOK2, CAPN3, ADCY2, MKNK2, PGAM2, ITIH6, PAK1, SLIT2, MDM2, IGFBP5, TMEM233, CIRSR, MRLN, UNC13B, MRPL19, DDIT4, DOCK10, FOXP1, TMEM184A, NXN, LRP4, CELF2, NDUFB8, ZBTB16, MT-ND5, UBE2G1, OTUD7B, KCNQ5, UHMK1, PM20D2, DST, SYNE2, SDK1, TMEM131L, MYOZ1, COX6A2, CLIP4, RTN4RL1, MYO5A, EEF2K, DYRK2, ASB14, ZFAND5, VGLL4, TMEM38A, LPIN1, MUC20, VTI1B, MT-CO2, RHOBTB1, AUTS2, COBL, CDC27, DOCK4, PRKAG3, ANKFY1, MEGF10, EXOC4, TNS3, CMSS1, SMAD9, TMEM245, CALD1, IL12RB2, TNNC2, ADGRA3, CMBL, BCKDHB, CLASP2, TNNI3K, UQCRB, B4GALT5, LAMA2, OTOGL, PGM1, DENND2C, TPT1, UBE2D1, RPS6KA2, BEST3, SPOCK1, CRLF3, SLC7A6, ZIC1, PPP1R3A, PYGM, RNLS, LIN52, CCN1, ARHGAP18, SF3A3, ACAT1, GTF2IRD1, CIMIP2B, C1orf21, ST3GAL3, ANKRD36C, MBP, HIBCH, VPS36, EVI2B, NCALD, SLC16A1, SAMHD1, GCLM, FAR2, CYFIP2, FLRT2, TSPAN8, GLG1, ZC3H6, ANKH, ACSL1, ACVR1, HADHA, NPHP1, RPL35, JAZF1, RETREG1, SCARB2, EGFR, GDNF, SLC49A4, SPPL2A, SLN, ACSM5, FLNC, OPTN, TPP2, ASPH, MLF1, TRIM63, PRKCE, RPL18A, PLPP1, ZMIZ1, COX7A1, RPS24, ARPP21, MAP3K7CL, RUNX1, PRSS23, MTHFD2L, TERF2IP, CNTLN, ZNF423, BNC2, FRMD6, CAMKMT, ZNF106, CAB39, MFGE8, CDKAL1, PDE11A, PLXDC2, ELL2, TMEM65, ABCC9, KHDRBS2, MACO1, SLC7A6OS, IGF1R, NOS1, RPS6KA3, NKAIN2, SGK1, ZNF638, DPF3, GOLGA8A, TNS1, LRRC66, EYA4, KIAA1217, STIM1, PZP, XYLB, MNAT1, KLHL30, ASAH1, TNNC1, RFX7, SMG1, TULP4, RAP1B, AIG1, BMERB1, LRP11, DPP6, MBTD1, NRP1, FBXL13, COL5A2, STK17A, C2CD3, SYTL3, MT-ATP6, HCN1, DHRSX, BCL6, SBK1, IRS1, TCAP, PPARGC1A, RPS11, RALGAPA2, UACA, PPP3CA, FAM13C, NEO1, TXLNB, FHIP1A, FILIP1L, NAMPT, REEP1, SESN1, MYL2, TNNT1, PCDH9, ANKRD12, SLC44A1, GHR, PYGO1, TNRC6B, SPIRE1, ANKRD33B, KCNN2, ACSS2, TEAD4, MRPL15, CHSY3, RCAN2, IL1RAPL1, SPIDR, OSBPL8, SYNPO2, SPTB, COL28A1, FOXP2, SLC24A3, ABCB4, KALRN, COL4A5, VPS8, SLC22A3, TMEM178B, RAB30, DRC8, GOLPH3, SH3RF3, NPAS3, PPP1R3C, DCAF8, MT-CYB, FAM184B, RPL13A, PPP2R3A, CAMK2D, HIBADH, CPED1, ANXA2, DPH6, PPARD, UTY, MYOM2, ASB4, STAG3, GARRE1, RGMA, RGN, RPL30, CRB1, TTLL7, CPEB4, AMY2B, LSMEM1, FXR1, SLC4A5, GSE1, DOCK5, NMRK1, SLC12A6, CCDC60, MT-ND2, FBP2, HOPX, NDUFAF6, KCNS3, DEPTOR, LIMCH1, FEZ2, AKAP19, SOX13, TMEM164, HSPB1, KLHL31, HECTD2, TPM1, KIF1B, NEDD4L, LRIG1, TMEM108, MTUS1, TBX15, C10orf71, ESYT2, ODF2L, PATJ, SLC11A2, GCFC2, RFX3, CEP350, SRPK2, LNPK, NAV3, RPL13, EGLN1, DDI2, CRIM1, PPM1K, TXNIP, NEK7, PLCE1, RPS18, RC3H1, RBFOX2, ETFDH, RPS14, GAPDH, RPS21, CACNA2D3, GADL1, TSHZ1, KIAA1328, PTPN3, ALPK2, TTC14, MYLK4, BCL2, ROBO1, UCK2, SPTBN1, BLTP1, SORBS1, NEMF, TCEA3, SYNE1, FARP1, MYH11, LRRC2, TAS1R1, PFKFB3, RPS12, ANKRD10, KCND3, CMYA5, MAST2, PKDCC, SLC22A23, RIF1, NEB, CRK, MYOT, FAU, ACTN3, GREM2, DTNA, PPP3CC, GOT1, SQSTM1, MAPRE2, RNPC3, GLCCI1, PHYH, CCNC, DES, ZNF33B, LRRC8D, ARHGEF6, PLCL1, PCNT, PSTPIP2, TCF4, TESK2, XIRP1, MBNL1, MEIS1, ANKAR, RPLP1, RPL21, LRRC28, TTC28, LRRC39, ZYG11B, PGM5, CKM, DIAPH1, DGKD, HSPB8, DOCK3, TMTC1, SGCG, DDAH1, PRSS38, SGMS1, KDM6A, CLIP1, PIK3R1, SLF2, TNNT3, MYH3, ZNF138, ANK2, ANKRD9, N4BP2L2, IL6ST, ANGPT2, COMMD10, CFLAR, ART1, APPL1, PDK4, UNC13C, KLHL24, MANBA, DGKG, MYL3, HBP1, UGP2, PIGB, ANKS1B, CDH20, CNRIP1, PADI2, PPP1R14C, PDE4D, ARMCX4, RAPH1, AHCYL2, HSP90AA1, RPL7A, TNNI1, ANGPTL4, UCP3, EYA1, PDLIM5, NRG4, RPS8, MAP3K20, ENOX1, EXOC6, COX20, LANCL1, DLG2, KIAA1671, MED14, PPP1R9A, SPATS2L, STAT3, TLE4, CLTCL1, RPL37A, PDZD2, AGPAT3, PRH1, SLIT3, ATP2B2, TEAD1, SEMA6A, RPS28, ENTREP1, TET1, MCU, UBE4A, GALNTL6, PDGFC, MALT1, PCMTD1, RAPGEF1, SH3RF2, ITGA3, ACADL, RPS15, SPATS2, IP6K3, NIPSNAP2, SCN1B, NUP107, MTAP, TSPAN5, ASB5, MYRIP, CALCOCO1, RICTOR, KCP, TPRG1, SEMA3C, AGBL1, ZNF462, ANO6, MICAL2, BACH2, TPM3, NUPR1, SH3D19, MGME1, PLPP3, EMC3, N4BP2L1, VWA8, TPM2, HDDC2, ABCA9, PCSK5, UBE4B, STXBP4, PLCD4, ARHGAP6, CHCHD3, SIK2, SLC25A4, PBX3, KBTBD2, RAMP1, TAF1D, MAP3K14, VEGFA, HSDL2, MGST2, DPYD, DIP2C, VPS13A, PMP22, HS3ST5, FSD2, DDX17, MYL1, ANKRD1, BRD9, RPL29, SCML1, TRIM72, RPS16, PGP, EFCAB7, ABLIM2, TMEM38B, RASSF3, RAB11A, HYCC1, AGL, ASB15, CKMT2, RBM20, PRRX1, ATOSA, CD38, NEK10, SMTNL1, CAMTA1, KLHL29, RPS25, ANO5, SLC16A10, FILIP1, HIVEP3, ADAMTS19, SLC12A2, RNF146, COX7C, CROT, JAK1, SSH2, HERC3, CRTC3, RPS13, BLCAP, SGCB, CREBRF, COXFA4, PPM1L, YBX3, MYH7, FBXO32, KDM5D, ELP2, PRR16, MXI1, TRDN, HADHB, ATP2A1, TMLHE, SEMA4D, ACTN4, PRKD3, CTSC, HADH, FRAS1, USP53, SPDYE21, PFKFB1, CALM2, RAB12, ABCC4, DDX60L, FAM117B, RPL19, SH3BP5, ARID5B, OGN, FYB2, STRADB, GPSM2, USP54, AAK1, ESR1, NPIPB4, GLIS3, IMMP2L, PSME4, WDR75, PPCDC, MFHAS1, OSBPL1A, ARG2, AFF1, TNFRSF12A, CAV3, PHTF2, USP13, MAP2K5, EPHB1, PIK3CA, SHLD1, TENT5A, ANKRD2, FYCO1, RHD, APIP, TP63, AMOTL1, PTPRK, FMNL2, MYOM1, USP9Y, STX16, OSBPL7, BTBD1, RPL37, EIF4G3, MOB3B, RBL2, WNT9A, FAT4, KLF9, USP24, RIC1, CEP128, PTP4A3, MPV17L, G0S2, ZNF521, SLC25A12, LPP, AOPEP, MYO18B, AMPD1, ACVR2B, ADAM23, CCPG1, CEP85L, SH2D1B, TNIK, PLCB1, MYL12A, PLIN5, MT-CO3, SH3BGR, TLE1, FTH1, MYO10, SLC47A1, RYR1, TRAK2, GRIP2, TSPAN7, LRIT1, ANK3, CYREN, ANKRD36, ACACB, PTPRG, SGPL1, FCHO2, PRKAA2, RRAD, MEF2C, GAB1, ACTA1, SLCO5A1, KCNMA1, NRG2, UBAP1L, ZNF680, STK33, ZNF827, ABCA5, CLCF1, APOBEC2, FGF6, GBX1, FRK, HSPBAP1, EEPD1, PPDPFL, FBXL20, PHKA1, SORBS3, ETS2, PAIP2B, RB1CC1, CASTOR2, ATCAY, CACNB2, ASCC1, RPL11, ECM2, MT-CO1, SNED1, MIA2, USP3, LMTK2, NAP1L1, RAB2A, SON, LMCD1, PPM1B, ZNF608, ANGPT1, PRKG1, AKAP13, CCDC39, BARD1, PDE7B, NIBAN1, SCN9A, FNIP1, ATRNL1, MPP7, PHF3, SEPTIN1, PRELID2, MLIP, EPS15, CFAP61, TSC22D3, FOS, PUDP, PRKCQ, NEDD1, TMOD1, ASB11, BTG2, SPG21, BTRC, IGFN1, COLQ, NR4A3, HNRNPU, GRIA4, OSBPL9, SFMBT2, ABHD16A, MT-ND4, ABCA10, ZC3H7A, BMPR1A, TBC1D1, OSBPL6, MB, CECR2, AHNAK, MROH7, PIK3CB, ATP1B4, ACTN2, NPIPB5, ARHGAP28, TLN2, MT-ND1, SOS2, CENPP, RILPL1, PLCL2, KLF12, NFATC1, ZRANB1, PTPRQ

Column: res-133-791-s002.xlsx-Type_II_Myonuclei_Markers-Unnamed_7
Genes (1008): PMS1, FHOD3, SESN1, MBP, ZYG11B, SSH2, PKIA, DPH6, PDE5A, DDIT4L, PCSK5, SORBS1, PRH1, MAP3K7CL, PCGF5, STXBP4, ACACB, CMSS1, NRP1, RPL23, KCND3, MYOM1, GRIK2, CEP128, ABCC5, MT-ND2, TMEM131, NPAS3, AHI1, CMYA5, RFX3, C1orf21, MCU, LRRC2, TTC28, PPM1B, LPIN1, ZDHHC14, MEIS1, EYA1, KLHL30, FOXO1, CDK14, ABCA9, COX20, LRIG1, GMPR, CERS6, PPP1R27, CD38, PGP, EXOC6, WDR19, TNNT1, PIGB, MYO5A, SPATS2L, ABCB4, TNS1, ATP1B4, CTSC, STX16, FYCO1, OTOGL, MAST4, LRTM1, HADHA, MYOM3, VSIG10, TNNI2, PPP3CA, FOXP2, PLN, ACSL1, CPEB4, MBNL1, USP9Y, RPL35, MALT1, PNPLA7, RPL9, HIBCH, TMEM38B, ASPH, TMEM38A, NKAIN2, OSBPL7, NUP107, N4BP2L2, HNRNPU, PTPN3, SLC4A5, RANBP9, MXI1, CCDC192, EPS15, TULP4, HSPB1, SLC11A2, MYO18B, MAPRE2, BMERB1, USP25, TCF4, COL28A1, RILPL1, SLC16A10, ZNF106, TSPAN8, TPM1, EIF4EBP2, CRLF3, BNC2, SLC7A6, KDM6A, VWA8, AKT3, RCAN2, RPL32, LIMA1, MAP3K20, HBP1, NNT, HIBADH, DTNA, TET1, LDHA, ITGA3, WWTR1, PPM1L, LRRC3B, PPP1R12B, APOBEC2, GLG1, IMMP2L, CELF2, MYO10, MYL11, CAMKMT, THRB, NFE2L1, CCPG1, ADAMTS17, SGMS1, JAZF1, TXLNB, PTPRK, SPTBN1, MROH7, CLIP4, PMP22, CYREN, LMTK2, GGT7, RFX7, HSDL2, MYH1, BRD9, SH3BGR, CDH20, TEAD1, MTUS1, ASB18, PPCDC, TSPAN5, ANKRD36C, SH3D19, SOX13, RBMS3, GCFC2, SEMA6C, PGAM2, CASTOR2, GAS2, TLN2, LRRC28, ATOSA, MEGF10, SH3RF2, PIK3CB, EGLN1, MPP7, SLC16A9, RYR1, ELL2, ARHGAP28, ATP6V1F, CSDE1, ITGB3BP, UNC13B, CPVL, TBC1D1, FOS, RYR3, TNNT3, SYPL2, MACO1, COMMD10, SCML1, PRRX1, PDK4, NEK10, MOB3B, SF3A3, CCNC, KLHL29, RPS3A, PTP4A3, TLE1, FRY, SH2D1B, DST, PLPP3, CRIM1, RNF115, ZNF521, RPS14, HOMER1, EXT1, PATJ, NME9, RETREG1, ANKRD12, FRK, TBC1D4, CAV3, LMCD1, UBE4B, DIAPH1, FHIT, ANKH, RAB2A, KBTBD2, GLCCI1, RAP1B, ACAT1, EFCAB7, SPIRE1, BTBD1, PKDCC, MT-CO2, COL5A2, HCN1, MYLK2, CPED1, LPL, RAB40B, PDE7A, KCNS3, AMPD3, UBE2R2, HYAL4, ARHGAP42, DPF3, AFF1, CEP170, EGFR, PPP1R9A, MT1X, ANKRD33B, ZIC1, AGPAT3, MAP4K3, PRKAA2, KIAA1217, MAGI1, APIP, KIAA1671, SLC25A33, YPEL3, FBXL17, GPSM2, RPS2, CLMN, SUGCT, TPRG1, ANKAR, MUC20, DCAF8, KDM5D, PXDNL, CREB5, LRP4, SLIT2, TMEM178B, HDAC4, RPL18A, AK2, UNC13C, STK33, MEI4, REEP1, KALRN, USP3, MAP2K6, TP63, SLC49A4, PIK3CA, HS3ST5, TMEM65, STS, LRRC66, IL6ST, MYH7, PKM, ZC3H6, LRRC8D, PHKG1, BLCAP, UQCRB, ANGPTL4, NPIPB5, TFDP2, SLC12A2, SYTL3, ASCC1, RAB12, RPS6KA3, PDE7B, LIMCH1, TMEM135, TTC14, KCTD8, GRIA4, ACSS2, MAP2K5, RNPC3, FAM117B, MYL2, ZNF608, TEAD4, NAMPT, RPL41, DOCK3, MYH9, ATCAY, RPL29, MBNL2, AUTS2, MICAL2, CNTLN, SFMBT2, RPL30, GOLPH3, BTRC, NPIPB4, SPDYE21, STRIP2, SLN, EZH1, MACROD2, ACTN4, MAST2, BACH2, CNRIP1, GAPDH, TSPAN7, SMG1, NRG4, AMOTL1, SRRM2, SEMA3C, PRKAG3, ESRRG, RPL11, KIF1B, HIPK2, GBE1, TRIM55, VEGFA, CHCHD3, PDZD2, TNS3, AGL, PCDH9, RB1CC1, ACTN2, AAK1, PPP1R14C, CCDC60, CRYAB, FLRT2, FOXP1, ACADL, CDC42EP3, ZNF462, NAP1L1, C10orf71, NEB, ZNF680, ANO5, G0S2, ZMIZ1, FRAS1, ADAMTS19, RAB30, SLC38A4, RALGAPA2, ZC3H7A, CALD1, FBXL13, HSP90AA1, PCMTD1, EHBP1L1, PFKFB1, PRKAG2, FYB2, NEK7, CLASP2, TMOD1, TCEA3, FTH1, GARRE1, ARHGAP18, VPS8, ZNF423, KCNQ5, SGCG, SBK1, ZNF638, PHF3, TMEM184A, PPP1R3A, HYCC1, MRPL19, CCN1, NEO1, BCKDHB, SLIT3, KLHL24, AKAP19, SYNE1, IRS1, MRLN, TBC1D23, PLCL2, MTAP, NEDD1, IP6K3, MT-CO1, RPL13, OTUD7B, MYF6, RNF150, SELENOP, CFLAR, FILIP1, WWOX, TBX15, KIAA1328, ABRA, ZFAND5, ATP2B2, PLPP1, AOPEP, UBE2D1, VGLL4, AMY2B, FILIP1L, TAS1R1, FARP1, FAU, SORBS3, FGF6, RNF146, RNF157, BARD1, GAB1, MB, STEAP1B, NPR3, CAVIN4, TPM3, SIK2, RNLS, SOS2, SRPK2, CD36, OGN, TPT1, DDX60L, COX7C, NEDD4L, SYNPO2, ASB5, ABCC4, TNRC6B, RASSF3, SLC8A3, PHYH, ANGPT1, HADHB, ZEB1, TNNC2, DHRSX, OSBPL9, AHCYL2, CLIC5, MYL12A, AKAP13, NBN, FMNL2, SEC31B, CCDC39, RPS13, CAPN3, SAMHD1, ACVR2B, RGMA, SLC12A6, IGFBP5, MED14, FBXL4, ARID5B, ANK3, ACSS3, PPM1K, ETS2, RAPGEF1, FBXO40, ATP2A2, ZMYND8, MKNK2, TCAP, SLC47A1, FAT4, UTY, TSHZ1, MYOZ1, PLIN5, CACNA2D3, LANCL1, XIRP1, GADL1, RUNX1, RRAD, TPM2, DENND2C, MT-CO3, SYNE2, ENTREP1, EIF4G3, VPS13A, TPP2, NR4A3, ABCA5, RIF1, DIAPH2, ASB11, TXNIP, IGFN1, HIVEP3, RAB11A, ACTA1, NUPR1, MTHFD2L, STK17A, PRKD3, ESR1, DOCK10, LRP11, RBM20, PZP, TMLHE, DDIT4, UCK2, ITIH6, SYNJ2, PALLD, RASGRP3, SMAD9, PLCE1, LDLRAD4, EIF4EBP1, SPATS2, PSTPIP2, INPP5B, CEBPD, ENOX1, LAMA2, MYRIP, DNAAF9, STAG3, ATP1B1, CKM, MNAT1, GLUL, TNIK, BCL6, PAK1, DEPTOR, FRMD6, STRADB, KCNN2, FCHO2, MT-ATP6, XYLB, NMRK1, ZNF385B, ABHD16A, HDAC9, DIP2C, GPI, ACTN3, RTN4RL1, MT-ND5, MYBPC1, USP6, CA3, PRKG1, ANKS1B, NAALADL2, TLE4, RGN, TTLL7, GCLM, NEDD4, MFGE8, KIAA0408, FSD2, MYBPC2, CENPP, LSMEM1, CRTC3, TTN, PFKFB3, CECR2, PLXDC2, CDC27, GOT1, PDE11A, FLNC, UACA, RPS23, YBX3, MBTD1, TNFRSF12A, CAMK2D, GBX1, MPV17L, RBFOX2, NIBAN1, ENO3, MFHAS1, PDZRN3, TERF2IP, RBL2, CYFIP2, ANGPT2, PPARD, UBAP1L, MSS51, SLC16A1, RAPH1, DPYD, PPP3R1, KLHL31, TRAK2, C2CD3, MANBA, PRELID2, IGF1R, WDR75, DGKG, OSBPL6, GREM2, PRSS38, PDLIM3, GRIP2, STAT3, PYGM, SEPTIN1, MT-ND1, ART1, SLC22A23, ANKRD2, CALM2, NMNAT1, ADCY2, DAAM2, CALCOCO1, TRIM72, FEZ2, TAF1D, NAV3, SQSTM1, CIMIP2B, MGME1, OMD, RHD, HECTD2, MT-ND4, SLC25A12, TSC22D3, FAM184B, SEMA6A, NIPSNAP2, ASB14, UHMK1, PYGO1, AGBL1, TRDN, OSBPL8, BTG2, PAM, MYH3, GREB1L, SLC22A3, RPS27, ELP2, RPS18, RPL10, WDPCP, RPLP1, PPP2R3A, JAK1, EFCAB13, BCL2, MLIP, BICC1, ARHGAP6, ARHGAP26, COLQ, ANXA2, CMBL, MTMR14, PGM5, EXOC4, ECM2, PRR16, NEMF, PTPRG, RICTOR, COL4A5, DDX17, PPARGC1A, OPTN, SLC19A2, SCN9A, ADCY9, ANK2, USP24, SEPTIN11, OVOL2, DDI2, MPHOSPH8, THSD4, ARPP21, ACSM5, APPL1, FNIP1, PACRG, MTFR1, NDUFB8, NOS1, NPHP1, HERC3, ATP2A1, NRG2, AUH, FAM13C, UBE4A, SH3BP5, PBX3, CEP350, RPS15, PAIP2B, DOCK5, AHNAK, SMTNL1, NCOR2, PNISR, ANKRD10, ARG2, BMPR1A, SON, CADM2, CPEB3, SH3RF3, TMEM245, SLF2, RPS11, TNNI3K, RPS6KA2, RPL13A, SGK1, UGP2, SHLD1, ABLIM2, RAMP1, MT-CYB, GHR, PIK3R1, CLIP1, HADH, UCP3, ESYT2, RIC1, TMEM108, ABHD2, GDNF, CAPN7, GOLGA8A, ALPK2, ZNRF2, MRPL15, USP54, B4GALT5, OARD1, MT-ND3, DGKD, CDKAL1, LMOD1, COQ8A, NXN, RPS12, ARMCX4, ZRANB1, NDUFAF6, ARHGEF6, UBE2G1, KANTR, CKMT2, ODF2L, SPIDR, RPS16, SPPL2A, DLG2, CAMTA1, FAR2, MAP3K14, TMTC1, PM20D2, AMPD1, USP53, ANKRD9, LGR5, NUBPL, RPL19, CROT, LRRC39, SGCB, GPCPD1, ASB4, EMC3, SCN1B, ANKRD1, ZNF827, PHKA1, ASB15, KHDRBS2, ADGRA3, SLC7A6OS, MYL3, LPP, RPS8, PLCB1, PDGFC, ANO6, RPL7A, USP13, COBL, EYS, MYH2, GSE1, G3BP2, B2M, OSBPL1A, FHIP1A, PDLIM5, FOXO3, IL12RB2, NFATC1, GFOD1, SDK1, SLC24A3, SEMA4D, CRK, HOOK2, TRPM3, VPS36, GLIS3, KCNMA1, SLCO5A1, PTPRQ, KLF9, PCNT, EEF2K, ROBO1, ABCC9, MYOT, RPL37, ERBB4, EGF, PHTF2, AIG1, KCP, BEST3, ZNF138, TNNI1, FBXO32, ZDHHC21, ANKRD36, PLCD4, ETFDH, CREBRF, PGM1, PPP3CC, IL1RAPL1, RPS24, MYL1, MDM2, MEF2C, SPG21, HSPBAP1, NEXN, VTI1B, SLC25A4, EPHB1, PUDP, PSME4, GTF2IRD1, CIRSR, ZBTB16, HOPX, CAB39, TNNC1, CFAP61, SAMD4A, ASAH1, CEP85L, BKGD, COX7A1, RPL37A, PADI2, ATRNL1, CHSY3, CACNB2, RPS28, DYRK2, EYA4, HSPB8, HSF2, N4BP2L1, RHOBTB1, CLTCL1, STIM1, DPP6, CRB1, SLC44A1, EEPD1, ADAM23, PLCL1, ACVR1, ZNF33B, FBP2, DOCK4, RC3H1, ANKFY1, PRKCQ, DES, LMOD2, RPS25, TENT5A, MYLK4, MGST2, MYOM2, ST3GAL3, PPP1R3C, SCAI, HDDC2, MLF1, TMEM233, GPD2, BLTP1, COX6A2, SGPL1, WNT9A, GALNTL6, COXFA4, ABCA10, MIA2, TMEM164, VPS13C, ACOT11, PDE4D, KLF12, LNPK, LIN52, SNED1, PPDPFL, SPTB, DDAH1, SCARB2, FXR1, MRPS9, PRSS23, JPH1, TESK2, PRKCE, SPOCK1, FBXL20, DRC8, FGD4, TRIM63, NCALD, TMEM131L, RPL21
